Source: Rummagene, which extracts columns of genes from supplementary tables. Genes are given as human symbols even where the study used another organism, and not in the table's order.

Genes (34): AGO1 AGO2 AGO3 ALKBH5 CAPRIN1 DGCR8 EIF4A3 ELAVL1 EWSR1 FMR1 FUS FXR1 FXR2 HNRNPC HNRNPD IGF2BP1 IGF2BP2 IGF2BP3 LIN28A LIN28B METTL3 MOV10 PTBP1 PUM2 QKI RBFOX2 SRSF1 TAF15 TIA1 TIAL1 TNRC6A U2AF2 WTAP ZC3H7B
Column: pcbi.1012399.s001.docx-0-Unnamed_0; pcbi.1012399.s002.docx-0-Unnamed_0; pcbi.1012399.s003.docx-0-Unnamed_0; pcbi.1012399.s004.docx-0-Unnamed_0; pcbi.1012399.s005.docx-0-Unnamed_0; and 13 more

Genes (23): AGO1 AGO2 AGO3 CAPRIN1 DGCR8 EIF4A3 ELAVL1 EWSR1 FMR1 FUS FXR1 FXR2 HNRNPC HNRNPD IGF2BP1 IGF2BP2 IGF2BP3 LIN28A LIN28B METTL3 MOV10 PUM2 RBFOX2
Column: pcbi.1012399.s016.docx-0-Training_Dataset

Genes (10): PTBP1 QKI SRSF1 TAF15 TIA1 TIAL1 TNRC6A U2AF2 WTAP ZC3H7B
Column: pcbi.1012399.s016.docx-0-Testing_Dataset

Paper: PMC11373821
